Paper: PMC3987983
Source: Rummagene, which extracts columns of genes from supplementary tables. Genes are given as human symbols even where the study used another organism, and not in the table's order.

Column: JIR2014-938576.nxml--Cytokine_chemokine
Caption: and chemokines for further examination. The values for our FMS patients are presented in **Table 2**  Cytokine measuredCCL2CXCL8IL-lβIL-4IL-5IL-6IL-7IL-12p70IL-13GCSFGMCSFIFNγTNF
Genes (11): IL6, CSF2, IL7, CXCL8, TNF, CSF3, IFNA1, CCL2, IL5, IL4, IL13
